Paper: PMC6266935
Gene lists read by software from the paper's tables and supplementary files (Rummagene). Names were converted to human gene symbols, whatever the organism studied; row order is not kept.

Column: 12859_2018_2413_MOESM3_ESM.xls-Osteoporosis_osteoblasts-Gene_Symbol
Caption: significantly differentially expressed genes are identified in the selected inflammatory diseases (see Additional file **3**)  Significant genes for the inflammatory diseases analysed in Step 1. Tables in the Excel file show genes with significant p-values for different inflammatory diseases. Genes are sorted alphabetically in order to identify the gene families. (XLS 58 kb)
Genes (51): AKT1, AKT2, AKT3, BMPR2, CCR5, CSF1, CSF2, IGF1R, LRP5, MAP3K7, MAPK1, MAPK12, MAPK14, MAPK15, MAPK3, MAPK6, MAPK7, MAPK8, MAPK8IP3, MAPK9, NFKB2, NFKBIA, NUP62, PDGFA, PDGFB, PDGFC, PDGFD, PDGFRA, RELA, RELB, SQSTM1, TGFA, TGFB1, TGFB2, TGFBR1, TGFBR2, TGFBR3, TNFAIP1, TNFAIP2, TNFAIP8, TNFRSF10B, TNFRSF10C, TNFRSF10D, TNFRSF11A, TNFRSF12A, TNFRSF13C, TNFRSF18, TNFRSF19, TNFRSF25, TNFSF14, TRIM2

Column: 12859_2018_2413_MOESM3_ESM.xls-Osteoporosis_osteoclasts-Gene_Symbol
Genes (14): AKT2, CCR5, IFI44L, IL6, MAP3K7, MAPK6, MAPK7, PDGFC, PDGFD, TNFAIP2, TNFAIP6, TNFSF10, TNFSF13B, TNFSF9

Column: 12859_2018_2413_MOESM3_ESM.xls-Osteoporosis_osteocytes-Gene_Symbol
Genes (9): CSF1, CSF1R, IGF1R, MAPK4, MAPK8, NFKB2, PDGFC, TGFBR1, TNFRSF19

Column: 12859_2018_2413_MOESM3_ESM.xls-Osteopetrosis_osteoclast-Gene_Symbol
Genes (27): BMP2, CCR5, CSF1, CSF1R, IGF1, IGF1R, MAPK1, MAPK11, MAPK9, NUP62, PDGFA, PDGFB, SQSTM1, TGFB1, TGFB2, TGFBI, TGFBR1, TGFBR2, TGFBR3, TIPE1, TNFAIP2, TNFAIP3, TNFAIP8, TNFRSF11B, TNFRSF17, TNFRSF9, TRAF6

Column: 12859_2018_2413_MOESM3_ESM.xls-Osteoarthritis-Gene_Symbol
Genes (21): AKT3, BMP2, IFI27, IGF1R, IL6, MAPK13, NFKBIA, PDGFRA, RELA, TGFA, TGFB2, TGFB3, TGFBR1, TGFBR2, TGFBR3, TNF, TNFAIP3, TNFRSF11A, TNFRSF1B, TNFSF11, TNFSF9

Column: 12859_2018_2413_MOESM3_ESM.xls-Rheumatoid_arthritis-Gene_Symbol
Genes (31): CCR5, CSF1, IFI27, LRP5, MAPK1, MAPK10, MAPK13, MAPK7, NFKB1, NFKBIA, NUP62, RELB, SQSTM1, TGFA, TGFBI, TGFBR1, TGFBR3, TNF, TNFAIP6, TNFAIP8, TNFRSF11B, TNFRSF17, TNFRSF1B, TNFRSF25, TNFRSF9, TNFSF10, TNFSF11, TNFSF14, TNFSF8, TNFSF9, TRIM2

Column: 12859_2018_2413_MOESM3_ESM.xls-HIV_infection_CD4-Gene_Symbol
Genes (11): CCR5, IFI27, IFI44L, IGF1R, TGFB1, TGFBI, TGFBR2, TNFAIP3, TNFSF10, TRAF6, TRIM2

Column: 12859_2018_2413_MOESM3_ESM.xls-HAART_Therapy-Gene_Symbol
Genes (14): AKT3, IFI27, IFI44L, IGF1, LRP6, MAPK8IP3, NFKB2, TGFB1, TGFBI, TGFBR1, TNFRSF10C, TNFRSF21, TNFSF10, TNFSF8

Column: 12859_2018_2413_MOESM3_ESM.xls-Osteomyelitis-Gene_Symbol
Genes (26): AKT2, AKT3, BMP3, IFI44L, MAP3K7, MAPK14, MAPK3, MAPK6, MAPK8IP3, NFKB2, NFKBIA, NUP62, PDGFA, PDGFC, PDGFD, SQSTM1, TGFBR2, TGFBR3, TNF, TNFAIP1, TNFAIP6, TNFAIP8, TNFRSF10C, TNFRSF12A, TNFRSF25, TNFRSF8

Column: 12859_2018_2413_MOESM3_ESM.xls-Measles_infection-Gene_Symbol
Genes (5): IFI27, IGF1R, MAP3K7, TGFBR2, TNFAIP3

Column: 12859_2018_2413_MOESM3_ESM.xls-Periodontitis-Gene_Symbol
Genes (48): BMP3, CSF1R, IFI27, IGF1, IGF1R, MAPK1, MAPK11, MAPK12, MAPK13, MAPK14, MAPK4, MAPK6, MAPK7, MAPK8, MAPK8IP3, NFKB2, PDGFB, PDGFC, PDGFD, PDGFRB, RELB, SQSTM1, TGFB1, TGFB2, TGFB3, TGFBR1, TGFBR2, TGFBR3, TIPE2, TNFAIP2, TNFAIP6, TNFRSF10C, TNFRSF10D, TNFRSF11A, TNFRSF13B, TNFRSF14, TNFRSF17, TNFRSF18, TNFRSF19, TNFRSF1B, TNFRSF21, TNFRSF25, TNFRSF4, TNFRSF9, TNFSF11, TNFSF13, TNFSF13B, TNFSF8

Column: 12859_2018_2413_MOESM3_ESM.xls-Type_2_Diabetes-Gene_Symbol
Genes (33): AKT1, AKT2, AKT3, CSF1, IFI44L, IL6, MAP3K7, MAPK1, MAPK11, MAPK12, MAPK14, MAPK3, NFKB1, NFKB2, NFKBIA, PDGFRA, REL, RELA, TGFA, TGFB1, TGFBR2, TNFAIP1, TNFAIP2, TNFAIP3, TNFRSF10B, TNFRSF13B, TNFRSF14, TNFRSF21, TNFRSF8, TNFSF10, TNFSF14, TRAF6, TRIM2

Column: 12859_2018_2413_MOESM3_ESM.xls-Type_1_Diabetes-Gene_Symbol
Genes (28): AKT3, BMPR2, CCR5, CSF1, IFI44L, LRP6, MAPK13, MAPK4, NFKB2, NFKBIA, NUP62, PDGFA, PDGFC, SQSTM1, TGFA, TGFB3, TGFBI, TGFBR2, TNFAIP1, TNFAIP3, TNFAIP6, TNFRSF10C, TNFRSF13B, TNFRSF17, TNFRSF1A, TNFSF14, TNFSF18, TRAF6

Column: 12859_2018_2413_MOESM3_ESM.xls-Renal_disorder-Gene_Symbol
Genes (18): CCR5, CSF1R, IFI27, IGF1R, LRP6, MAPK10, NFKB2, PDGFB, PDGFD, PDGFRA, TGFA, TGFB1, TGFBI, TNFAIP3, TNFAIP6, TNFRSF1B, TNFRSF21, TRIM2

Column: 12859_2018_2413_MOESM3_ESM.xls-Osteosarcoma-Gene_Symbol
Genes (32): AKT2, BMP2, BMPR2, CCR5, CSF1R, IFI27, IFI44L, IGF1R, LRP5, LRP6, MAP3K7, MAPK1, MAPK10, MAPK11, MAPK12, MAPK13, MAPK14, MAPK4, MAPK8IP3, MAPK9, NFKB1, NFKB2, NUP62, NUP62CL, PDGFB, PDGFC, PDGFD, PDGFRA, PDGFRB, RELB, TGFB1, TGFB2

Column: 12859_2018_2413_MOESM3_ESM.xls-Breast_cancer-Gene_Symbol
Genes (26): AKT3, BMP2, CCR5, IGF1, IGF1R, IL6, MAPK1, MAPK10, MAPK7, NFKBIA, NUP62CL, PDGFC, PDGFD, REL, TGFB2, TGFB3, TGFBR1, TGFBR2, TGFBR3, TIPE2, TNFRSF12A, TNFRSF19, TNFSF13, TNFSF13B, TNFSF15, TNFSF4

Column: 12859_2018_2413_MOESM3_ESM.xls-Multiple_myeloma-Gene_Symbol
Genes (33): AKT1, AKT2, AKT3, CCR5, CSF1, CSF1R, CSF2, LRP5, LRP6, MAP3K7, MAPK1, MAPK10, MAPK11, MAPK14, MAPK4, MAPK6, MAPK7, MAPK8, MAPK9, NFKB2, NUP62, PDGFA, PDGFB, PDGFRA, REL, RELA, RELB, SQSTM1, TGFA, TGFB2, TGFB3, TGFBR2, TGFBR3
